Source: Rummagene, which extracts columns of genes from supplementary tables. Genes are given as human symbols even where the study used another organism, and not in the table's order.

Genes (9): C9 C5 SUPT20H C2 C4A C3 C6 C7 C12orf57
Column: SC-016-D5SC01583A-s001.pdf-1-CPA

Genes (8): C6 C9 C7 PSMD1 C4A C3 C5 C2
Column: SC-016-D5SC01583A-s001.pdf-21-C3

Paper: PMC12076215
